Paper: PMC7062410
Gene lists read by software from the paper's tables and supplementary files (Rummagene). Names were converted to human gene symbols, whatever the organism studied; row order is not kept.

Column: dgz266.nxml--Transcriptional_regulators
Caption: of peroxisome proliferator-activated receptor (PPAR), glucocorticoid-activated receptor signaling, and of interleukin 6-, p53- and GADD**4**  Upstream regulators implicated in the activation of genes in the liver of mice after a 1h-treadmill runNameCREB1*RELAFOXO3*HIF1A*FOXO1*STAT3TP63NFKBIANFKB1SMAD3CREM*TP53FOXL2CTNNB1MYOD1MEF2CNUPR1CDKN2AMEF2DELK1EGR1PDX1NFYANRF2*STAT6
Genes (19): TP63, STAT3, SMAD3, CTNNB1, NFKB1, MEF2D, ELK1, RELA, PDX1, FOXL2, NUPR1, STAT6, CDKN2A, MEF2C, NFYA, TP53, NFKBIA, EGR1, MYOD1
